Source: Rummagene, which extracts columns of genes from supplementary tables. Genes are given as human symbols even where the study used another organism, and not in the table's order.

Genes (6): ASPN BGLAP DCN FBN1 SPP1 TNFRSF11B
Column: molecules-27-08224.pdf-2-Target_Gene

Paper: PMC9739490
